Source: Rummagene, which extracts columns of genes from supplementary tables. Genes are given as human symbols even where the study used another organism, and not in the table's order.

Genes (2292): PTPN1, CCDC80, STYK1, ANKRD24, B4GALNT1, FAM184A, PLK2, BNIP3, CES4A, TXNL1, GPX1, LRRC8C, GPAT3, ABCA8, PAQR3, MAP1B, TSPAN13, BTBD2, C4A, CCIN, IL1B, WDR27, ANXA3, IFI35, DGAT2, ALAS1, PIF1, RAD51AP1, ZFAND5, INHBB, ZNF837, CMPK2, C11orf68, JMY, MTFR2, NQO1, GNAO1, GPR75, BAHCC1, RFPL4AL1, ETV7, GBP5, PCMTD2, KIF21B, OAS3, GSR, CYP2S1, IFRD1, SSBP4, PDE6C, FAM180A, DBNDD1, SSX2IP, ISLR2, FASTK, DHODH, CLDN14, FRY, LSMEM1, SDHAF3, GALT, NFIA, AFF4, BBC3, ZNF107, DUSP6, SERPINA7, TMEM80, TINCR, YPEL1, PCDH12, SMAD6, ACTN2, TMEM179, SLC2A4RG, CARF, GLDN, LAMA5, EAF1, RRAGD, MEGF9, INA, CACYBP, FKBP1B, RDH10, KLHDC1, GALNT5, HERC6, TRO, SCN2A, TCP1, PTHLH, MMP9, DCXR, HES6, KIAA1143, FGD4, FAM53C, ALPK2, OBSL1, PHYHD1, CHN1, GCNT4, FCRLB, OTUD1, GPR157, VILL, RAB33A, LMTK2, PIDD1, EXD3, B3GNT5, WDR47, ACP3, CCDC150, TMEM130, CES3, ZNF180, SLFN13, HACL1, ERAP1, PPM1J, THBD, KYAT1, NPAS1, FBN2, RET, TMEM38B, PREX2, ITIH5, H3C6, IFT80, ZFYVE28, SPPL2B, PPP1R3G, OSER1, CSF3, DDX60, IRGQ, RIT1, PITX3, CENPO, PPFIA3, C10orf105, IVD, GSTM3, ATF5, TEX10, ZNF862, PXMP2, DPYD, STOX2, CNR1, JAKMIP3, TSPAN2, ZYG11A, GUCY1B1, ULK3, PPIF, COL8A1, ATP13A3, CYP19A1, BACH2, PYCARD, C19orf84, IPPK, NETO2, EIF5, NCF2, DEPDC4, SLC6A9, GAL3ST4, ERRFI1, PTPRN, CPXM1, KAT14, UACA, FAM50B, SAP130, TBC1D8B, TMEM184A, IL11, RPUSD3, CD274, NEURL1B, TEC, WNT7B, NAT14, SLC9A3, NNMT, C1RL, GTF2IRD2B, TM7SF2, NOVA2, RASGEF1B, ADISSP, USP12, GPRIN1, CDK5R1, CALB2, NAGS, RBMS3, SUPV3L1, EFR3B, ASIC1, PLIN2, PHTF1, IGHMBP2, CDT1, RND1, RIPOR2, SPACA6, PIP4P1, PGK1, MACO1, DDHD2, PPP1R10, FOXH1, PPP1R21, NXF1, SPRY3, OAS2, PI4K2A, PITPNM2, SYNM, GAN, MCM8, NDUFB10, DUSP10, POPDC3, APCDD1L, HSPE1, TCF7, PCYT1A, IL15RA, MED26, GLA, TLK1, UNC93B1, IGFBP3, SRRM3, DTNA, SETDB2, SPATA31H1, ATAD5, KIF21A, NEMP1, APEH, PHKG1, TTLL1, GCLM, GADD45A, ABCA7, TNFSF10, NOG, TP63, ZFP36L2, SLC35E4, BIK, PCCA, CFI, LARP4, STOX1, EME2, HIVEP3, ARHGAP28, CARMIL2, CENPQ, CSF2, ZNF253, STC1, ASB13, CLDN11, AGO2, RAE1, WBP2, PRKG2, ZNF256, HOXA9, HINT2, RGS16, FAM13A, DIPK2A, MROH6, PPP3R1, POP1, ALKBH5, CRTC1, DNAJA1, BLOC1S3, ACCS, ABHD17B, PSME1, ZNF80, FAM219A, UBN1, ZDHHC12, DXO, PRAG1, PANX2, PODN, WFS1, CARD9, CNTN3, ZNF426, MNMIP1, COL9A3, SLC66A1, SYN1, CXCL2, COL5A3, HS3ST2, ZKSCAN5, RAB20, PLEKHO2, LYN, AREG, FCER1G, FOLR3, CERKL, NOD2, ARID3B, MAMDC2, ZNRF3, CMC4, KDM3A, SLC7A14, CFAP65, CCDC142, TMEM223, CCL26, CHRM2, CPM, BSND, HIBADH, CBLN3, UBALD2, ZCCHC2, CCDC74A, GABARAPL1, TFPI2, ASPN, SMOX, ZNF569, SPSB1, HBA1, TRIM16, KRTAP4-12, CAMK1G, ZNF701, PRR15, ERO1B, FAM149B1, PTGR1, PLAA, COLEC12, PAMR1, CD22, CCDC77, ITPRIPL1, HAGHL, TRIL, IPCEF1, OMA1, DNAJB4, PTGER3, ORC1, SLC7A11, PNPLA8, TMEM150A, TMCO6, ETFBKMT, RHPN2, FOSL1, MAP1LC3B, PLAC9, FLVCR2, FKBPL, SNRPA1, CHAF1A, ADCK1, VEGFA, PCIF1, SLC75A1, IFIH1, DMGDH, CSF1R, ZNF761, MANEAL, SLU7, APOL1, C16orf95, LIPG, SLC45A4, THBS1, CRYM, LAMA2, SFXN5, ADAMTS4, IL11RA, CNTF, CCDC136, PRSS23, CSRNP2, CDC42EP3, CDC42EP5, KLHL38, SPIRE1, YPEL5, NPIPA1, ZDHHC18, C1QTNF6, MT1A, FIBIN, WHRN, NDRG1, MAP3K21, NECAB2, ANKRD39, SPTBN5, UBE2K, CTSV, PIM3, GTF2IRD2, ZSWIM6, ABHD14B, CH25H, UQCRC1, ZNF28, MEOX2, ERO1A, ACOT7, PDCD2L, FMN1, TSPOAP1, RNF6, RLF, AQP11, MARCKSL1, KDM6B, RRAD, CNTNAP1, MLLT11, JOSD1, VCAN, ZNF746, C2orf68, FAM20A, RHBDL1, OSGIN1, CHST8, STK35, ODAD2, ACSS3, CPEB4, PRP4K, ZFAND2A, NAP1L2, S1PR3, FHL1, CCL7, CXCL12, TMOD2, SH3TC1, GPR146, KNOP1, ZNF688, KLHL21, MPP2, UBE2H, C6orf47, FLT3LG, EXO1, NOCT, LRRC8A, SLC8A2, SFRP2, MARCHF3, SMIM3, WNT11, SLC2A5, CC2D2A, TNFRSF10D, GABRE, ULBP2, DUSP2, ZSWIM5, NFATC2, ZNF711, ARL6IP4, IFITM1, RASL11B, MAN1B1, PRKCD, GAL, ADGRG1, NHLRC1, NR0B1, CDC20, LRRC8E, AK4, ABHD14A, GCSAM, TENM1, TRMT9B, LGALS8, TUBB3, FRG2, C10orf143, ACSBG1, JMJD6, MTF1, HOXB13, FBXO32, ZNF287, GBX2, CHRNA5, VLDLR, GDNF, CCDC92, RWDD2B, C9orf153, MGARP, DHRS2, SLC30A1, PPP1R14C, HR, TOX, DYNC1I1, HSPB1, IL7, CSRNP3, CIRBP, RPL17-C18orf32, PBX1, HHEX, MAP2, ZNF813, HMGA1, IL1R2, CDCA5, BHLHE40, COL21A1, PSMD6, ZNF512B, PLK1, WDR74, KDM2A, LIMS4, CMTM8, TNFSF15, SECTM1, DUSP1, APOBEC3C, HECW1, SAPCD2, HEY1, MUC1, SLC7A5, CROCC, PELI3, GJA3, SHANK1, TMEM35B, IL17D, PHF1, NETO1, ADAMTS14, TEX14, REV3L, FAM89B, AFF3, TP53I11, PTK2B, HDAC6, STARD5, ZNF608, TNS3, ADAMTS15, PNP, CARD6, HSP90AB1, STBD1, CADPS2, PELO, ZNF473, KLHL24, TPBGL, ZNF778, SMYD2, CLCF1, POFUT3, CCDC102B, CNIH3, JAG1, RAD51, ISLR, ANGPTL4, MAN1C1, RNF170, ASPA, NPPC, GPX4, RPL3L, MRPL18, PAQR6, CCK, C12orf76, AQP3, COL17A1, RFC3, CYB5R1, IFT74, STAG3, SELENOP, TMEM158, NMB, DOK3, RECK, SLC45A3, NKX3-1, SEC31B, SRXN1, UBL3, GPI, CCN4, AHSA1, LIMS1, NYNRIN, MED12L, IGFN1, KCNG3, TNFRSF25, IRF7, HK2, ADAM22, PTPN13, ZSCAN16, HSPA9, SASS6, ZNF736, MEF2D, PPP1R35, DLX2, NYAP1, ARK2N, CCDC61, TSC22D4, RRM2, PSMD3, NIPSNAP2, TRAF1, RAB7A, OAS1, RIBC2, TEX19, KCNN3, SH3RF1, PAG1, TSHZ1, ZNF670, PDE5A, USP18, CXCL8, DIO2, LDLRAD2, RPS6KA5, PCGF6, ARC, BCL6, GK, CLCA2, PITHD1, ZNF121, GGN, PLAC8, MYCL, PDE1C, SATB2, CCR1, TRIB2, ABCC9, CIMAP1B, HGF, MPZ, RAB21, FRAT2, VASH2, CLIC2, CHST1, KRT16, HRC, FRMD6, UBXN2B, FAXDC2, ZNF408, TNFRSF14, SHC4, COL1A1, RIOK3, NTHL1, RNF38, SIRT3, DNAJC6, SLC6A17, DNAJB9, CPNE7, SLC15A2, BMP2, MINDY1, USP38, OLR1, MYOCD, PABPC1L, C2CD4C, PAK3, ZNF850, CRY1, TRIM59, RIPOR3, STKLD1, ITGB3, GLRX, THSD4, PTPRQ, PRUNE2, LMCD1, SLC33A2, SLC5A10, TMEM86A, ADAT3, RHEBL1, SERTAD1, TINAGL1, ZNF703, TMEM70, MT1E, AKR1C3, AP1G2, CPSF1, PLCE1, MKX, HSD11B1L, BMPR1B, ZNF280A, ZNF282, IRAK2, NUP58, YWHAG, PRNP, GATA3, GPR173, TNFRSF11B, RUNX1T1, TNFRSF6B, PHEX, ZNF273, CDCP1, CHLSN, PCDH10, GATD1, ANKRD44, GPR83, SERPINB9, HSPH1, MRNIP, H2AC18, TRIM9, DHRS12, TBX2, IFI44L, PGD, ELAC1, PRDX1, SLC19A2, ISG15, MT1H, CEP72, EFHC1, HUNK, STIMATE-MUSTN1, MEIS1, ATG9B, RELT, ZNF680, OPLAH, FOXD1, SNCB, MORN4, MAFK, MAFF, JMJD1C, NHSL3, D2HGDH, GMPR, SNIP1, HIPK2, MMAB, H2BC15, TLCD2, NFE2L3, AMOT, IFT122, H3C14, ENPP5, YOD1, ATF7IP2, FAM117A, ZBTB12, PTX3, TTF1, GDF5, KRT81, PSMB9, LRRK1, PROB1, HKDC1, OXTR, COL3A1, ERN1, TRIM46, IGSF9B, ANKRD23, RASSF5, ZSWIM4, SH3GL2, PDK1, PRSS3, AUNIP, RASD2, FOXP1, ZNF678, COL5A2, MIMS1, TMBIM1, TPPP, ATP6V1G1, PCDHGA9, CTH, PTGER2, BTN3A3, FEN1, DUSP23, OLFML3, CDH4, TMTC1, ARMC9, APCDD1, KCTD11, PHF13, CDC6, GNG2, SLC2A12, PCDH19, SORL1, SRL, TOB1, NR4A3, OTUD3, TBC1D32, IFITM10, COXFA4L3, FGF11, PCDHGB6, NICN1, TMIE, XAF1, ESYT3, MARCKS, PLEKHJ1, IFT52, ATP6V0D2, CASTOR1, NIPSNAP1, BTN2A1, RARB, MREG, EGLN3, SLITRK6, HSPA14, KIRREL3, GRPEL1, CFAP119, MCM7, VPS37B, PEX11G, PAPLN, MT2A, KCNA3, CD55, MATN2, C22orf39, LHFPL2, PGBD5, MSX1, F2R, DGCR6L, FAM86B1, PSMD2, ZNF317, CEP128, SLC31A2, H6PD, FOXA1, ZNF597, CGNL1, FAM43B, DKK1, ZNF229, ZNF18, AVPI1, ECM2, TENM4, TNFSF13, MEGF6, ZNF85, SLC35E2B, ARL4D, PARD3B, GOLGA8B, CCL2, MLF1, CUL9, PLXNB1, CPNE4, RGS4, TXNRD3, TUBA4A, APOO, ACTA2, CCND3, UBB, NME3, CCNE1, TMT1A, RHBDL3, PLCB3, FAM117B, ZNF492, KIAA1755, SPACDR, CNKSR2, SLC2A14, ADAMTS1, RARRES1, KYNU, PSMB2, LRIF1, ROBO3, SLC30A3, ZNF765, CXCL5, ZNF124, RSRP1, UNKL, PTGR3, RAD9A, SLC2A11, HES1, CLN8, HEMK1, PKD1L2, LAMA4, BANP, PHLPP1, E2F7, COL15A1, LBH, FGFR3, SLIT3, IL24, NLRC5, DHX58, ITPKA, OLFML2B, TANGO2, SPINDOC, CHMP1B, DUSP4, ECI1, HTR1B, IFIT1, PTGES3, ST3GAL1, TNFRSF11A, SLCO4A1, OLFML1, FMO1, ABHD4, CFAP300, PLEKHM1, RB1CC1, TNFSF12, LRRC1, CCDC28B, PLEKHB2, SGIP1, KCNK1, SPIN3, PSMD13, OSBPL7, STIP1, SLC6A15, GFPT2, PCDHGB7, PER1, TYRO3, RNF44, FZD9, SELENOK, CTSC, NKAPL, VMAC, PACC1, CCSAP, FCGBP, ATF3, TRIM54, CPT1C, MRM1, ZNF625, BST1, PYROXD2, DUSP5, PTAFR, CREB5, SLC39A10, LRIG3, SHISA2, FZD8, MAP2K1, PROX1, GSDMD, HOXA13, MOV10L1, DPYSL4, TULP1, C6orf136, TTC12, RASL11A, KCNE4, APOD, ZNF718, LAMB1, NANOS1, TXNIP, STON2, MST1, ADRM1, BCAN, SLC16A10, CREM, TMEM179B, EXOC8, POLR3F, KIF1B, LPAR6, PPL, UPP1, STRIP2, NRIP3, ZNF93, FXR2, CDKN1C, BCL2L11, SELENON, INSYN1, MAP7, KIF20A, COL12A1, ELOVL4, WHAMM, DGKI, TUBB2A, CHORDC1, FAM107B, ZNF20, CDKL3, NISCH, MSH5, KCNC3, USP2, HSPD1, MBNL3, LIF, DES, RFWD3, MYOM3, IL2RB, PCYT2, GRAMD2B, SRRM4, VIT, ABL2, ABCC2, SEC16B, ADORA2B, ZFP37, ZNF468, COMTD1, DDX3Y, KIF5A, HTR7, FMC1-LUC7L2, NEGR1, FZD2, ANKRD1, CYP1B1, ZNF646, NPC1, RAI2, ARL8A, MCTP1, PRELP, PEAR1, FDXR, ZNF804A, BNIP5, ETHE1, ADGRA2, HELB, DUSP8, PLCXD2, KRT85, TSPAN33, CTDSP1, RNF128, ZNF367, ME1, SLC44A2, IL12A, IGFBP2, HMOX1, HSPB3, MXD1, TSLIG3C, JCAD, CDH2, CADM1, SDK1, DNAJA4, DYSF, KLHL25, BBS1, RNF207, RIMS3, MASP1, METRNL, ASB5, PTRH2, GAB3, PTPN18, HAPLN3, RADX, PSMD12, EBF3, GADD45B, ALDH1L2, ITGBL1, CPA2, ZNF490, MAFG, GPANK1, CTSO, SERTAD4, EDNRB, AGTR1, IPMK, CLUL1, AVIL, DLL4, RIMBP3B, ZNF503, NECAB3, SNED1, FIRRM, ETV4, GADD45G, TTC4, ATP6V1C1, LDAF1, PAQR9, ABCC4, NDNF, NEDD4L, CYP4V2, PCDH9, SHFL, MAPRE3, NGFR, DDN, TXNRD1, CEP76, CENPL, NEFH, INHBE, CCDC25, STEAP1B, SLC2A3, CCDC191, ZNF799, PNPLA7, SOX18, SCRN2, KDM6A, CDC14A, SESN1, GPX3, PDLIM7, ZNF530, SNCG, AKR1C2, HOXC6, SAT1, ANXA10, ZNF483, PSMD14, RORA, GTF2B, BCL7A, SCART1, ST8SIA5, ZNF844, HSPB7, IL10RA, FIGNL2, TBC1D3, FARP1, NR2F2, RASL10B, DMD, PTN, NXF3, NRBP2, KIF3C, MAP2K3, LIN7A, PARM1, EFNB2, CYP7B1, RDH5, RPS6KA2, ZNF432, TSC2, FEM1C, TP53, ZBTB10, NOXA1, ADAM23, TMEM132B, LDB2, CBS, LGI2, KIF1A, TREX1, POLQ, HOXD1, DLK2, ITGA4, PPP2R2C, SMCR8, SURF1, MT1M, SYT1, MIEF1, ZNF442, IL1RN, PJVK, ZC2HC1C, MN1, XRCC2, NCKAP5, CYP26B1, AUTS2, MT1F, SCN9A, ACSS1, DACT1, ZNF394, TRIM66, ZNF710, RNMT, ENTREP1, AIFM2, LRP8, MT1B, AGL, OBSCN, CCBE1, GID4, RIMBP3, ACKR4, PCDH1, SCN3B, SLC1A2, MPND, PNRC1, ZNF823, INTS11, TIE1, COL2A1, GPRASP3, ANO5, SPHK2, ZNF430, MYLK, COL10A1, MCOLN1, PLOD2, SLC27A2, C2CD5, HSPA4, CCDC146, AKR1B10, RAB11FIP5, BLVRB, ALDOC, HDIP1, EPS8L2, ACBD4, NAALADL1, TRANK1, ZNF257, SFMBT1, C3orf52, RAB5IF, CYLD, ADAMTS2, GCNT3, TRAPPC6A, DHRS1, ADAMTS13, TMEM187, CHST11, ALDH1A1, GINS3, SVEP1, GAB2, EGF, SLC17A7, SEPTIN4, ANO7, GPR137C, ZNF559-ZNF177, ZNF267, QTRT1, ADNP2, RBM38, NCS1, ORC6, CAD, SH3BP5L, MED10, NUP153, MEF2B, LIMD2, GLCCI1, LPAR3, KCNIP2, PDK3, NAMPT, ZUP1, GFOD1, TRIM11, TFPT, MARK4, ITPKC, CHRM4, ZNF345, CRIPT, PARP10, MT1G, NKD1, TNFSF4, COL8A2, MOAP1, MTCL1, KCTD5, TSPYL2, C17orf67, TMCC2, MX2, PTPRR, SEMA3C, SYT7, NOTCH3, IFT172, KRTAP4-2, NAPRT, SP6, SERPINB2, RBM11, IRAG1, IFITM2, CLMN, INHBA, PDGFA, ANTKMT, MMP11, ZNF296, C11orf96, IL6, CKB, AP3B2, HSP90AA1, SDE2, RAB17, C15orf61, BCL3, OLFML2A, AZIN1, CGAS, CCNG1, BRI3BP, MLC1, RNF19B, PIM2, NRROS, RAB33B, RNF103, FCMR, FAM222A, COL6A3, KCNJ8, EXOSC6, HIVEP2, DAP3, CSDC2, ZC3H6, PELI2, KLF4, HIC1, IDUA, RBPMS2, C2CD2L, VAMP5, KIF26B, CLIC3, BHLHE41, NR1H3, THEMIS2, MMP3, SEMA3B, ABTB3, CHRDL1, MXRA8, ERICH3, WIPI2, SULF2, IGF2BP3, PHACTR1, IL36RN, PGF, MAP3K9, NARS2, HEPACAM, ZNF669, MAFB, PSG7, RHBDD3, GOLGA6C, CMBL, ZNF575, ZNF160, SEMA4D, ACKR3, PLD2, IRF4, MARCHF2, GIMAP2, NUDT14, KLF5, SMAD3, COL5A1, TYMP, RNF122, CA2, BBOF1, ME3, B4GAT1, WBP1, HEXD, DDIAS, LTB4R, SLC3A2, EIF1AD, LAT, ITGB8, NPLOC4, PTGS2, TUBB4A, PARP9, SIRT7, MARCHF1, ABCA13, ZSCAN5A, H1-0, PLXDC2, NKRF, NEK8, KBTBD8, APOL3, AGER, FCRLA, CPAP, LRRN3, ATL1, TENT5B, RRAGC, GLUL, HOXA10-HOXA9, CEP70, SCNN1D, SPRED3, MED20, CRYAB, HSPA2, ACP7, ZCCHC17, THBS2, TTLL3, GRIA1, DHRS3, SLC23A3, SEPTIN3, CTF1, HOOK2, CTU2, ZNF682, PLPPR3, TPM1, HROB, ACTC1, POLR3G, POMK, ADAMTSL4, PACS2, BHMT2, GBP4, KCNAB2, PRR16, ZIK1, ALOXE3, ATRAID, NFATC1, ATOSB, USP17L2, COL14A1, HSPA1B, EVI2A, POLG2, ZNF431, STX3, ETAA1, EPOP, H3C15, P3H4, C4B, TNFRSF19, PCSK5, ADAMTS10, ELF3, ID4, PLSCR3, ISYNA1, IFNLR1, BHMT, BEX2, CCR4, COPZ2, SERPINE2, SYNJ1, FCGR2B, NUDT18, BAIAP2L1, MX1, MYCT1, APOBEC3F, NAGLU, GAS6, CHKB, GPR137B, TMEM119, FAM156B, EPHB1, RALGPS2, DRAM1, ZNF92, HSPA1A, SEL1L3, SEMA6B, RASD1, PLEKHA6, SPATA18, DDIT4L, TUBG2, DCSTAMP, MAB21L1, BDH1, ZNF724, FBXL15, WDR26, RAB15, VGF, SH3PXD2B, SLC28A3, EN2, CACNA1G, STX11, ROR1, TECPR1, DTL, CEBPA, IFNE, EPHA3, GCLC, YPEL2, MARK1, MAP3K3, RUSC2, AMT, GGT5, SYNPO2L, HPS4, C9orf72, PSMC4, NAIF1, ADARB1, GJA1, ATP1B2, PLEKHM3, RGS20, CITED4, HAUS6, LRRC45, ZNF114, TSNAXIP1, POLR3GL, GPR4, SLC18B1, CCL11, SPRY2, HSPA1L, RNF150, ST6GAL2, ABHD3, CYFIP2, TKFC, STAM, SOD1, PLAAT4, ECH1, VSIR, PPP1R27, ZFTA, CCDC106, CNN1, SUPT3H, HSPB8, POU3F1, LRRC27, TMED7-TICAM2, ANGPTL2, CUBN, CKM, SELPLG, ADRB2, UNC5B, POFUT4, HSD17B8, SLC22A23, CILP, ZBTB43, ATP6V1A, ERMAP, LRRC8B, TROAP, BAG3, TNFRSF10A, ROBO2, EEF1A2, PHRF1, GRAMD1B, MAP6, SERTAD2, RAB3A, SOWAHC, PPOX, OTOF, CDKN3, RNF4, COL11A1, C20orf96, GGA2, HSPE1-MOB4, LONRF3, SKA1, ETV5, CBX4, HECA, PPP1R15A, NAA25, MACROD1, HAUS7, ZNF560, MASTL, NACAD, HAS2, PSME4, MEX3A, NREP, CTDSP2, TLR3, OCLN, PFKFB3, NLRP10, SAMD4B, LIMS2, ILRUN, ZNF33B, RAP1GAP2, BPGM, KRT7, FKBP4, DLGAP5, TM4SF1, TAGLN3, UFD1, TDP2, SPHK1, ALG6, ERFE, MAP3K8, PDRG1, MAP1A, ING1, IL6R, CLDN6, GPC6, TRIB1, CNDP2, ACVR1C, C22orf15, ENO2, INKA2, MILR1, MEDAG, HDAC10, ZNF384, SLC48A1, IER5, MAFA, SMAD9, CAMK2B, KCNK12, CAMKMT, GSTK1, COG4, SIK1, ASS1, IGFBP5, LMNB1, ZCCHC12, ACTR1B, NAV3, PCED1B, MIF4GD, RGS2, KCNJ12, EIF5A2, NHERF1, BMP6, PLXDC1, SOCS1, UCKL1, CDH11, HMG20B, HPSE2, DENND6B, HSPA8, USP14, CEACAM20, GCH1, SNX10, HES7, RTL9, KCNK2, NDUFB1, MPV17, ERG28, ZNF90, LY75, CNNM4, IDI2, APOBEC3G, SEMA3D, TLCD4-RWDD3, SEPHS2, FZD5, MGAT5, BCAM, LENG8, RHOJ, ZNF175, CLEC2B, LMO7, CLPB, ETV3, E2F6, DNAH5, AMIGO2, TMEM217, TRAIP, CRABP2, ETS2, CPEB2, USP37, ULBP1, AKT1S1, LIN54, HCLS1, GDF15, CDK15, FGFRL1, SLC35G2, TDRKH, DOLPP1, TNIP3, BEST1, SIM1, MCM10, FERMT3, ITPRIP, FANCM, KIT, CZIB, HOXD11, PSMB10, KRTAP2-3, SLC6A8, EGR3, ARHGAP20, WNT2, ZNF695, TAX1BP3, CLU, SLC38A4, ZNF486, ZNF692, SAMHD1, SLC25A23, PTGFRN, WNT5A, MOXD1, ZNF25, SORBS1, C1orf52, SMAGP, DDIT3, FGF5, EFNA3, HBEGF, C5orf34, CHMP2A, UBC, ELOVL7, RAB2B, CSRNP1, ZNF101, GPER1, SPAG16, TCAF2, ELAVL3, ARL8B, PTGIS, CHGA, COL4A5, SLC2A1, TMEM129, GBP1, PLPPR4, DBF4B, CAB39L, FABP3, TRIM14, VAV3, CCNE2, PEG10, ABHD5, PFKFB4, PDE4D, PRRG4, MIOS, RABGGTB, ALX4, HTRA3, CXCL3, RNF113A, ABTB2, CCDC170, VPS28, YJEFN3, HCN2, SFRP4, KLHL15, LOXL4, PDZD2, JMJD7, IFIT3, UBA7, SLC25A25, LIMD1, RUMY3, PHYKPL, ELFN2, ATP6V0B, PPP6R2, ATP6V0A1, ESM1, HILPDA, MFSD2A, AMIGO3, SPEF2, PSMC1, SOX8, TOP3A, NUFIP2, GPR3, HK1, TRPV4, EFHD1, NR4A1, LIMA1, STN1, FAM149A, ZNF136, CDIP1, FAAP24, CKS2, ZNF684, FBXO30, RAB26, HASPIN, FBXO4, TGFB2, VSTM2L, MISFA, CLMB, ADAM33, COL16A1, ZNF668, HOXA10, SULF1, NCAN, SCAF4, JPH1, LPAR2, GYS1, ZNF660, ATG10, L3MBTL1, XIRP1, PDLIM4, ZNF563, HNMT, DNAJB1, FES, ATOSA, PTPRH, MSS51, ABAT, HOXD8, EPHX2, CACNB4, BAIAP2, MXRA5, FAM174A, FOXO3B, DENND2C, HSPA6, RBM14, C1QTNF5, METAP1D, DLX1, RTL10, CCDC152, KIFC2, C2orf72, DGKG, ANKRD37, SP140, TAF13, NRDE2, CEBPD, CHKA, LOC102724428, UBASH3B, PSRC1, LYSMD4, BTN3A2, PSMB3, RBM24, H3-5, DZIP3, PIR, PLXNB2, NAALADL2, ATP1B1, POR, APLN, VDAC2, ZNF200, ABCA1, PHPT1, CLBA1, PRRT2, EGLN1, CA7, SMIM19, LYRM9, EVL, SLC1A7, GBE1, NRARP, ZNF580, PIGA, KDM4D, ADAMTS18, TMEM25, NTN4, SMIM13, ALDH7A1, RCAN1, P2RY1, BRF2, GFRA1, PSMC3, OSGIN2, PMAIP1, NAIP, RAB43, DEPDC1B, RASIP1, DAB1, DPM3, DNAJB6, NR4A2, PHF19, CHST14, CAPS, IL1RAP, ALKBH6, CYB5A, ZNF154, TMEM156, DEDD2, RRM1, FBXO39, ZNF622, COQ2, GLT8D2, NFIX, LRP12, CAPN3, STRA6, AFP, USP51, SLIT2, MAMDC4, ERMARD, ZNF233, COXFA4L2, CPEB1, MYORG, FCSK, SLC35A1, GDF9, NRAP, SIPA1L3, MAP2K6, AGRN, STXBP2, SNAI1, ZC3H7B, SH3TC2, SPRY4, LGSN, MMP12, RAD52, ASPHD1, FAM241B, ATP6V1E1, GRAP, TET3, TSEN15, TAMALIN, TSPAN11, AKAP8L, PSORS1C1, PDGFRL, SPP1, PRIM2, C4B_2, ZNF658, SAMD12, E2F8, STX1A, VARS1, PCK2, CRACD, CA12, DLL1, KRT19, TNFSF18, MXI1, UCHL1, RSAD2, MAPT, FLNC, ATP6V1H, PRR9, F2RL1, PDIA5, UBE2O, ADGRB2, CBLL1, ALDOA, KRT18, IDNK, FBRS, SLC16A6, RCAN2, KCNT2, ZNF675, KRT86, NEFM, EPSTI1, SACK1G, PHLDA2, ZNF418, DPH6, NHLH1, ZNF43, SLX4IP, ALDH1B1, MDP1, LRRC32, PELI1, MGP, ABCD1, ZNF275, IRGM, HAP1, GPR183, ASAP3, UBXN11, STAC, VCAM1, ADGRG6, TRIM36, DHRS7, ANGPT1, NFKBID, LRRC4, THBS3, H2AC19, ZIC2, FTL, CABCOCO1, ITGA11, BRCA1, B3GNT2, EFNB3, TXNL4B, ANKLE1, CSRP2, NPIPB15, FOXJ1, RGS3, ADCK5, MAST1, CCDC85A, RMND5A, ABRAXAS1, MT1X, C5orf63, TGFA, LIPA, SPTY2D1, SPATA20, GABBR2, FBN1, EFEMP1, ZNF35, IFITM3, LZTS1, DUS1L, SLC6A6, ZNF222, SSH3, CCNO, SMG8, DNAI4, AP5Z1, MEST, INSYN2A, FNIP2, TNFRSF8, RAB7B, UBL4B, SLC41A1, CITED1, ARSD, ZNF519, YRDC, CERS1, VWA5A, SNX16, HSPA4L, ZBTB22, SPTBN2, DRP2, DCLRE1B, RFPL4A, SQSTM1, PCYT1B, CHD7, PIK3C2B, HSF2, IL36B, SLCO2A1, ADCY4, SPTBN4, TNFSF9, FBXL8, C6orf132, SLC37A2, ZNF829, NSUN3, TMTC2, ASPNAT, PLCD1, BNIP3L, FASTKD5, ANGEL1, TNFRSF10C, IL13RA2, MMP10, ACHE, TRIM22, CHRNA9, KREMEN2, PBX4, ASB3, NPEPL1, TLE1, AKR1C1, VGLL3, DALRD3, RGPD2, SLC12A8, MMP1, VCP, TMEM178A, PRSS12, EML5, HSF4, BNC1, TMEM40, STARD7, GCSH, WNT3, HOMER1, GZF1, NR1H4, OTULIN, FER1L6, TUFT1, MKI67, AMPD3, DNAH3, ZNF808, MTARC1, CDC25A, CLCN2, PCDH18, GAS1, NPTX2, BAHD1, TESK1, CEP152, PGGHG
Column: 41598_2025_12477_MOESM6_ESM.xlsx-DEGs_in_AgNP-24h_group-Official_gene_symbol

Paper: PMC12290054 (part 2 of 3)
